Paper: PMC12511025
Source: Rummagene, which extracts columns of genes from supplementary tables. Genes are given as human symbols even where the study used another organism, and not in the table's order.

Column: DataSheet1.docx-0-ACSM; DataSheet1.docx-2-Enzyme; DataSheet1.docx-4-Gene_Name
Genes (7): ACSM1, ACSM2A, ACSM2B, ACSM3, ACSM4, ACSM5, ACSM6
